Paper: PMC12649903
Gene lists read by software from the paper's tables and supplementary files (Rummagene). Names were converted to human gene symbols, whatever the organism studied; row order is not kept.

Column: biomimetics-10-00765.nxml-Table_5-Function; biomimetics-10-00765.nxml-Table_6-Function
Genes (10): ATP5PF F7 F10 F12 F11 F5 F9 F3 F8 F2
